Source: Rummagene, which extracts columns of genes from supplementary tables. Genes are given as human symbols even where the study used another organism, and not in the table's order.

Genes (5): DKK1 EP300 KAT2A KAT6A KAT8
Column: SCI2018-8908751.nxml--HAT
Caption: the specific HAT involved in the regulation of stemness property of normal stem cells (**Table 3**)  Involvement of HAT in stem cellsCBPp300GCN5NF-κBDKK1pCAFMOFTip60MOZ

Paper: PMC6311713
